Paper: PMC9981642
Source: Rummagene, which extracts columns of genes from supplementary tables. Genes are given as human symbols even where the study used another organism, and not in the table's order.

Column: Table2.XLSX-Table_S2-Table_S2_DNA_methylation_regulated_MSI_related_genes
Caption: Click here for additional data file
Genes (1260): UBAC1 DAG1 GGH MYO3A SIAH2 SAE1 POMC OVOL2 ZNF507 DPYSL5 FBXO30 SUCLG2 MOGS MDC1 DCAKD UNK ADM2 GLIS3 ZDHHC7 TMEM98 EXTL3 CENPN MYO1G SNAPIN PPP1R3C KDM1A FZD9 B3GNT8 CCDC43 WFDC1 ETAA1 MYO15B PTMS SLC5A6 OLFM1 ANKRD27 SBK1 ANKRD11 SNRPE ZNF540 VIPR1 ARHGAP30 PPP1R16B ELOVL2 EHMT2 UBA7 ABHD1 SLC15A2 TPPP3 FLAD1 PLEKHN1 CLCN2 GCNT3 FIBIN PLEKHG5 RETNLB IFFO1 FOXN2 PSME3 ZCCHC7 PSMB3 SNRPG NOLC1 ARHGAP25 ZNF578 SPAG17 PSMB4 NPPC ENG ZC3H12D GPRIN1 EIF5A STK17B CCT4 B3GNT6 TBK1 OSBPL7 IGF2BP1 GREB1L MAP1S NEK6 PARVG SARNP EDC3 SLC9A4 TBCC B4GALNT4 PARP1 TNFSF14 TBP TEKT3 GAS2L3 RNF13 SLC33A1 TTLL4 C1D PPM1D ADRA2A SLC19A2 TBC1D15 RPAP3 SPTBN5 SLC25A3 L3MBTL4 TIMM17A USP1 HSPA14 ZNF181 NRIP3 CRISPLD2 PRR11 ARNT2 PDLIM2 PAK2 SLC6A9 SORBS1 DHRS13 ACOT2 ZC3H7A EIF2AK2 FAM3D RNF157 ATRNL1 SNCB C2orf15 KPNA1 RSL1D1 DEGS1 HSPB6 MEF2D FAM20B RNF182 EIF5A2 CSF3R NCAPG MBTD1 POLD3 MRPS35 IL22RA1 TFEB PCDH17 ESCO2 TPMT STAG1 NMNAT3 RGS22 PCP4L1 FRMD6 EPCAM DPF1 PCBP2 S100A4 LYL1 MLST8 TAF4B SNRPD1 SLC26A4 AIFM2 ZNF200 TMEM177 RIPK3 RND2 R3HDM1 COQ3 C6orf52 USP13 PRAM1 FANCG CRYAB NUP133 PSME4 CDK6 LARP6 TXNIP RHOT1 TTC27 MAD2L2 FSD1 SNAP47 SAC3D1 EXO1 DCAF17 CC2D2A RUNX1 PCBP1 LY96 MCRS1 PADI4 FOXI3 VAX2 RCC2 GRB14 PCYT2 ZNF154 JPH2 TUBA1B MYO9B PNPT1 ACACA SFRP1 ATXN1 SLBP ELOVL5 TIE1 PPM1G EPHA6 NME5 ANPEP ART5 NDUFB4 ZFP64 PHGDH PTGFR S100A3 PLCB2 CCDC152 RRM2 MIF4GD LRP12 VWA1 CENPQ MFSD6L ADARB1 WIPF1 TMEM179 MTMR7 ZNF639 GMNN DNAJC15 MEST ZFR CA3 POLR2D GCLC CMKLR2 ANGPTL2 ASTL SRXN1 ACOX2 NUP43 DLX4 CXXC5 SLC25A19 PIK3CA DNASE2 CDK2AP1 RREB1 DRC11 GADD45A FERMT3 MRPL47 ESR1 KCTD3 PEX5 CHL1 CASP8AP2 ACTL6A RASGRP4 PLEKHG3 WDR81 PRKCZ TBCCD1 SYTL2 ZNF280B ZNF491 CALM1 ZBTB8B MTRFR LHFPL2 BSPRY POU2F2 IFI30 SACK1D F2RL3 IRAK4 MMP2 ZNF599 RPF1 RPL24 COCH STIL HIVEP3 PARL CHCHD6 RHBDD1 VMO1 C16orf54 INSM1 KCNE1 SMO SLC34A2 SNRPA1 SETDB1 LTF SEMA4D ATAD5 SENP5 USP28 REPIN1 PELI3 DPEP2 HES6 HEATR1 KCNH8 SHROOM1 DCK TMPRSS13 CHD9 ETV4 RNPS1 PIGX AHCYL2 KCNK12 TRAF4 EFCAB10 UTP23 TMEM209 TUBB AFAP1 SH3GL2 MVK UNC119 SNRNP200 BMAL1 PIK3CG PAQR3 POP7 COX16 DGKA C1orf116 USP21 ADNP2 DVL3 EME1 DTHD1 PTRH2 NRM PRKRA PHLPP1 PXN TXNL4A PLVAP RPS7 IFT70A SANBR GTPBP3 CHST15 SART3 RAC3 MFAP4 SH2D3C IGF2BP3 IMMT SRBD1 FGD4 NPM3 FER OGFOD1 LRP1B ERAL1 DCBLD1 WDR53 NFU1 ADCY10 AQP11 ZNF695 SGMS1 TTF1 SHANK2 C1orf115 NDUFA7 MRPL33 KRT16 ALDH3B1 GPR68 SERPINA1 ETNK2 RAPGEF3 MRAP2 CLEC3B SLC27A5 SFMBT2 MT3 DTNB ADD1 BLCAP KRTCAP3 GFM1 SATB1 NUF2 ACAP1 GABPB1 CDK4 MRPL11 RGS9BP RASGRF1 ZNF365 C1QL4 RBM38 EDNRB DNALI1 PEX19 RPH3AL NCOR2 ZBTB34 PCMTD1 DVL2 HLA-DMA LRRC59 S100A9 PSTK EMID1 PCDH7 KLRG2 DIABLO PDPN ANXA6 MSTO1 KIAA1549 ACAT2 TPI1 DENND3 UQCRFS1 NCCRP1 UFSP1 OPA1 PPHLN1 INPP4A SERPINA5 FAM124B FAM8A1 GRPEL2 SOD1 CDK20 FZD7 SPMIP5 TXNRD1 MLX MEX3A INO80C DGUOK CHAC1 ZNF77 TMEM160 MRI1 RAC2 ITPRIP AGAP2 C1orf87 CRB3 RPL22L1 SALL1 ALG6 FAF1 MYLK4 PRDM8 MRPS26 NOD1 DNAH14 ELOVL4 GLS2 TMEM201 AHNAK GPR63 TMEM203 MRPL48 KLHL6 PCDHB4 IL6 PPM1B PREPL KANK2 SSR3 ITGAX RAB6B POLQ SIRT5 ENHO RHPN2 KDM3A ARMC10 PSTPIP2 PSD4 ZBTB39 DYNC2I2 PFN2 NKAPL P2RX1 DPM2 EIF2S2 ZNF280A DNAJC19 PPIH GDNF ST6GAL1 ITPR1 SIN3A CSRP2 SHMT1 COMMD1 AQP1 GRWD1 TACC2 UCK1 C1GALT1 FAM131A FGF19 SMARCE1 RIF1 KPNA2 VPS72 TBL1XR1 WDFY4 GTF3C5 FOXD3 CYTIP RBMS2 MAGOH SOX7 PARD6A KCNMB3 BCDIN3D PANX2 ARMC3 CCDC81 SRCIN1 ZBTB5 NCF4 UMPS ZNF530 ATPAF1 HMGCS1 HNRNPR TMEM9 MYEF2 RNF43 USP5 PSMG4 DACH1 CPLX2 RAB3B PLD6 SLC1A6 RGS2 USP4 PSMD6 MICAL2 CAMKK2 FAM169A NLRC3 ZYX PRPF3 ADAMTS15 TTC8 DEF6 CPT1A STOX1 ME3 HPCA CD36 ALDOC ATG16L1 VNN2 CEP70 TNS3 MSH6 RAVER1 NEK2 SOX5 JMJD4 HIVEP2 FEN1 TEP1 AURKB SFRP2 PIGM CYB5R2 CRY1 C21orf91 NDUFA8 NDUFA6 PPM1E LSM5 DHRS11 ALDH18A1 YAF2 SHMT2 AIF1L MRPL24 DCLRE1A FBXO5 LCLAT1 KIF3C GCNT2 ANP32B IFITM2 POLR3C SIPA1 TRPV2 GSTA3 COL16A1 FADS1 TSPAN33 ASPNAT FIGNL1 COL11A1 RMND1 IL18 SAAL1 TOP2A CD59 SORBS2 KHK MANSC1 IL23A ABCB9 RNF220 LRP6 PIK3IP1 POPDC1 RFC3 SRPRB RHBDL3 BEND3 VWDE RGS4 TUB ZNF2 KCNJ11 PAG1 ETV5 PSMD2 SETMAR ZBTB7A BCL6B CSGALNACT1 GNG4 TPCN1 HCN3 AHDC1 CASS4 SYNPO KIF15 PTPRR GPI PKMYT1 RACGAP1 TEAD4 C2CD4B FAM78A SELPLG HDGF CSF2 PES1 PTGER3 CTSB POLR1G GLI3 CCNB1 FRMPD1 SMYD5 ARAP1 S1PR4 PARP15 TTPA RPL6 FN3K RAB27A DMRT3 PLEKHG6 NCAPD2 OSBPL3 CD4 TUBGCP5 FANCC SLC37A4 CCDC136 RPIA ST3GAL3 THBS2 PAWR S100B PATZ1 PPFIA1 NRF1 IQCH MN1 ABCE1 ACLY TNS1 ZNF585B GTF2A2 GMPR PAIP1 DDX31 MARS2 EIF4B POLR1H CALD1 BUD31 PDE1B DNMT1 FLVCR1 FKBP4 KSR2 CNTNAP2 CWC22 ZC3H12A DEDD ICAM1 NKIRAS2 KCNK2 HOXB7 DYNC2LI1 SFXN1 NHLRC4 FIGNL2 RABEPK RPS6KC1 AHCTF1 MYL6B CD79B MAK16 TMEM52 PXMP2 TIMCC PRDX1 CFTR LARP4 GLO1 NEDD1 SLC25A39 PTGS1 FGF12 ABCF1 GPR3 USH1C ABHD10 TACSTD2 TRIM22 ING4 NLRP1 NR4A3 LMO2 INTS2 SPC25 SLC19A1 NETO1 FANCA PLXNB2 GPSM3 PPP1R9B SPR PTPDC1 ZNF518B C12orf43 CORO1C ADCY3 KIF18B HSPB8 SCAMP3 TDRD5 ADCK2 TMPRSS2 MSI1 C22orf15 PRMT6 SLC38A2 CASC3 NENF IDH3B DGKI PDE4C PFDN2 ZNF528 LRFN5 GATAD2B PCDHGA2 TEX261 COL14A1 TRIT1 ACTR1B RAD18 BIN2 TSEN54 DKKL1 RFTN1 STK38L OSM TFF1 VPS33A DIO2 KIF24 HOXA5 ACVR1 MMRN1 RAD23A DCTN2 LMOD1 CASP10 DYNC1I1 MED12L FGFR4 CENPA MNX1 RPL36 SPNS3 ACVRL1 EDN2 CCDC85A XAF1 EPHA5 AKR1B1 FUT1 GJC1 CXCL6 BLOC1S1 AP1S1 NUP188 EIF4A2 COQ10A USP30 TNFRSF11A FOXP1 DNAJC14 NIN KRT18 ECT2 CMTM2 HCLS1 PLEKHG4 FER1L6 UBE2C COMMD2 GMCL1 MCM4 YWHAQ HAL C6orf136 PM20D1 ARHGEF10L KCNN1 SCGB3A1 GMPS ALG3 BMP8B SLC39A3 BARX1 UBAP2L GRM1 YEATS4 SLC25A11 REM2 TRIM61 NDST1 PAIP2B KRR1 GNB1L DUSP14 DNMT3B TEAD2 MCOLN3 GHITM ARHGEF4 GPRC5A MAP1B COL21A1 RPP21 KCNV1 IQCC PLEKHF1 TXNDC9 SF3B3 RPS15A SOCS5 UCN2 RNASEH2A CABLES2 PCOLCE2 CS GOSR1 CNNM3 CEP55 RNF144A CYB5R3 CDC123 SLC39A10 RFTN2 EZH2 MRPL16 RALGPS1 MMRN2 SLCO3A1 PER1 MAP4K3 C2orf72 RPA1 WDR3 ASRGL1 LAT NDUFS2 TNFRSF10D NNAT FMN1 CYTL1 SGTA SPC24 MFN1 AKAP11 MRPL4 CCDC68 PRKAA2 NOTCH4 AMIGO2 C17orf58 CDCA2 PCDHGA4 DDX52 NT5DC2 FBLIM1 PLK1 METTL5 MYCN SLC25A13 TBC1D10C LARP1B DHX9 LTBP2 ESR2 DMRT2 NRBP2 EFCAB6 SDHC SCD SCARF1 TBC1D8 PIP5K1A GNA14 THBD ZIC1 HNRNPM KEAP1 SERPINE1 LYSMD1 HMSD RCSD1 B4GALNT1 KCNN4 LMX1B STEAP4 AMPD3 RASSF1 DLX5 DHX36 MEFV ANP32A VRK2 E2F8 DNMT3A TRAF3IP3 GTPBP8 NUDT1 CTNNAL1 ENPEP PAPOLG MAPKAP1 ENTREP3 GGCT STAMBP APTX GTPBP10 HTRA2 RPS5 NRTN CDH3 PPFIBP1 COX7A2L GJB2 KIFC3 DOCK1 TSEN2 SGIP1 CISD3 SLC16A13 PPP1R15B ADCY4 PSMD11 CD68 PRAME MAP3K13 BNIP3 PSMC4 FBXO11 KIF1A CABYR SLC30A10 ANTXR2 RLIG1 TOM1L1 RHOJ PIPOX SYNGR3 PPP1R12C GSTA4 RNF114 WSCD2 SNRPB2 ITPRIPL2 MYBL2 EDNRA HMGN4 ZNF366 NCKAP5L PYCR1 VDR MXRA8 SH3BP2 MADD RPL35A TBCB PSMD9 EXD3 CDC25A CAMKK1 ATF1 IL4R DOK3 IMPACT ZFYVE26 NOL7 MGAT4C UBXN7 ARHGDIB CLEC2L TRIL ALPL SLC17A9 NDUFC2 FADD HUNK LSG1 HS6ST3 ZDBF2 SNAPC5 FGR C15orf61 LNP1 MYO19 CDC25C PEAR1 SLC38A4 BID MYL9 FBXL20 POLA2 LINGO1 IL1RN MAGEF1 PFDN6 SCG3 ARTN ECE1 RBM28 ZNF608 BRCA1 PHC3 VPS37D CCDC59 HMGA1 SEMA6D SLPI HOXD13 SLC30A3 TSTD1 ACSL5 ZNF74 ZMIZ2 C2orf76 RPN1 MTIF2 CIB2 SRRT SSX2IP IRF2BP1 ATP6V1C2 BANK1 KCNA5 CSRNP1 CD101 LIN9 USP18 SH3D19 TEK GRN RPL39L LEPR NFAT5 ARHGEF1 SNF8 MLF1 HELLS SURF2 NIPA2 POP5 CPA3 MDH1 MTHFD2 AHCY EIF2AK1 HLTF NIPSNAP1 BOLA3 NAA15 PACS1 RPA2 ME1 SP100 SOX12 CDC5L ALOX15B ATP4A SYT1 SSH1 GPR75 TM4SF1 REEP1 KRT8 MELK ADISSP STMN1 ZNF830 S100A2 B4GALT4 FAM110A HOXB9 WDR5 SEC31B PTK2B PHB2 PTPRE TRIM25 PIGO CSPG4 FANCE LRP3 RARA PSMB2 CELSR1 DENND2D PLAC9 NRXN1 E2F2 FBXO21 CDYL CHST14 MDK SLC8A2 FOXRED2 ISG20L2 C2orf68 FECH ZNF763 CCDC88B ZP3 EIF2B3 DHCR7 MVP SPSB4 CPAP TCF21 HOXC11 SSBP1 CLDN18 TPRKB SNRPN WNK2 CHAF1B LIG1 DDN OTUB2 ISY1 ZNF652 GNA13 DCAF7 CPNE5 HS3ST1 P2RY14 MAPRE1 NDUFA13 CEBPG MKS1 MESP1 SS18L2 PCDHB16 ARID2 CDH6 EMP3 GDF9 PRR19 BLM AFG3L2 ELOVL7 SF3B4 ELK3 ODF2 NGLY1 FAM20A ANKK1 CD37 TET1 CCDC150 RTKN OTX1 FANCL COX10 PAX6 UGT8 RANGRF ADAM11 RASL10B SHC3 GNG12 DHX40 LIN54 SCN9A DYNLT5 PODXL2 SRC AADAT PDCL CBS CYP4F3 IGSF9 TIPIN TXNL1 NAA35 SPARC WDSUB1 SLC9A2 YBX2 EREG CSDC2 FUT6 MKRN2 TLR5 NSUN3 TOR3A EPHX4 SCN4A GYG1 NCEH1 ATL3 PMS1 FXR1 DDX55 FHIT PRICKLE2 NME2 ADAMTS16 HNF1B

Column: Table2.XLSX-Table_S2-Unnamed_4; Table2.XLSX-Table_S3-Unnamed_1
Caption: Click here for additional data file
Genes (1262): KLRG2 TXNRD1 SLC25A19 NOD1 GRPEL2 ST6GAL1 HOXB9 PTGS1 C15orf61 MRI1 ARHGAP25 MVP ZNF366 COX16 TACSTD2 GLO1 NT5DC2 SNCB SRBD1 NFAT5 C6orf52 PSTK CD4 PLK1 C6orf136 PIGO NDUFA8 BSPRY CEBPG SLPI BMP8B SAAL1 SLC25A11 TBCCD1 PPM1E DMRT2 LTF TPCN1 BARX1 GNG4 SERPINA1 SATB1 BOLA3 TSEN2 NIPSNAP1 GNA14 PPHLN1 RIF1 ENPEP SAE1 EPCAM RIPK3 SACK1D GCLC GAS2L3 GLI3 TSTD1 ZNF578 FUT6 TNFRSF10D KANK2 AFAP1 INPP4A DNMT3A ACSL5 ZNF365 REPIN1 VNN2 NKAPL OSBPL3 SEC31B ZC3H7A HIVEP3 FAM20A CCDC88B SMARCE1 ECT2 ODF2 IQCC PDLIM2 ADD1 SNRPA1 TSEN54 PRPF3 SOX12 TXNL4A DPF1 RPL35A DGKA FAM131A SOX5 FGFR4 WNK2 POPDC1 RPAP3 CLEC3B RHOJ LARP6 CYTL1 EPHA5 WDR81 ASPNAT COL16A1 ZNF530 ZNF200 TNS3 IL6 KRT16 MAD2L2 AHDC1 TLR5 CSRP2 RNF157 GPR68 AMIGO2 SNF8 SEMA6D FBXL20 TMPRSS13 ATP6V1C2 RAB27A TMEM98 ATG16L1 AFG3L2 PACS1 FOXI3 SLC19A1 PXN KCNV1 KCNJ11 ZNF507 MTHFD2 FBXO11 ADCY10 MAPKAP1 MT3 TNS1 MYO9B F2RL3 MKS1 SCN4A WSCD2 SAC3D1 SLC5A6 RHBDL3 VRK2 HOXC11 COQ10A LARP1B ZCCHC7 DYNC2LI1 PPIH DHX40 PSMG4 S100A9 SCARF1 RPL6 DPEP2 KLHL6 TFEB FIBIN SLC17A9 RNF43 SLC9A4 OTUB2 ING4 GREB1L EFCAB6 DCBLD1 POLR1H MARS2 DNAJC19 SELPLG PAQR3 CCNB1 ANTXR2 NUP43 NPPC DCAKD ATXN1 MYCN RPH3AL DEF6 UBAP2L OVOL2 ZBTB7A NGLY1 ST3GAL3 TSPAN33 NRM CCDC136 CRY1 CDK20 FADD SLC15A2 IMPACT SALL1 FAM78A HNF1B EIF4B GLIS3 IFITM2 VMO1 CLEC2L ITGAX TIE1 NDUFB4 SLC25A3 CSPG4 STK38L TMEM9 SURF2 HCLS1 CRYAB PREPL CASP8AP2 TUBA1B CS CYP4F3 GPRIN1 PEX5 ANPEP ENG IFFO1 GPR75 ADISSP MOGS SLC25A13 RNPS1 SLC8A2 THBD RHOT1 C21orf91 ATF1 NRTN RALGPS1 LRFN5 SRC VPS37D RPS15A CA3 CXXC5 KPNA2 FGR OGFOD1 ABCF1 UCN2 EXO1 PCDHB4 PTMS SNRPN RPA2 SLC1A6 PSMD6 GMPR CASP10 MRPL16 POLD3 HMGN4 MRPS26 COX7A2L ADCK2 TTPA ZFP64 PAG1 MSTO1 C1GALT1 PPFIA1 HIVEP2 FGD4 TBC1D15 MRPL24 DNMT3B MYL6B PPFIBP1 SNRNP200 EDN2 ALG6 SRRT TXNDC9 CEP70 FBLIM1 TMEM160 TEP1 TTC8 SETMAR ZNF154 OLFM1 PDCL NHLRC4 VIPR1 HSPA14 SFRP2 CTNNAL1 SLC16A13 KDM3A SPNS3 SNRPD1 SGTA LMOD1 ATP4A EME1 GNG12 CEP55 WIPF1 DRC11 EDNRB BMAL1 RNASEH2A USP5 MANSC1 EIF2AK2 KCNK2 RASSF1 DCAF7 ME3 ATAD5 PLD6 SPC24 PNPT1 SBK1 RANGRF BANK1 SFXN1 RPIA PHLPP1 PMS1 COL14A1 SORBS1 KIF24 CASC3 UBXN7 HMGCS1 FADS1 AMPD3 RRM2 PTK2B ZNF74 TMEM179 CCDC43 C2orf72 MRPL11 DLX5 SLCO3A1 P2RY14 NEK2 PHGDH ETNK2 STEAP4 SNRPB2 CDC123 MYEF2 RARA PARVG DDN LIN9 B3GNT8 RPS6KC1 RSL1D1 TEX261 RASGRP4 RBM38 AHCY LYL1 FHIT BID TOR3A SH3GL2 ICAM1 DTNB NSUN3 GJB2 POU2F2 TPI1 NME2 MFN1 ASTL PLEKHG3 ANXA6 KRT8 SLC33A1 GTF3C5 AQP11 ZC3H12D TCF21 HPCA SNAPC5 SGIP1 MYL9 SRXN1 TMEM52 MFSD6L DGKI ACTL6A TIPIN TBCB DIABLO PCDH7 RNF182 KIF15 LMX1B GADD45A FMN1 ETV5 MICAL2 CYB5R3 VPS33A PLEKHG4 MCRS1 C1D ACAT2 EIF2B3 PHC3 PAWR DHX9 MAGEF1 NDUFA7 GMNN MSH6 REM2 NIPA2 MMP2 BCDIN3D GOSR1 FRMD6 TUB ZNF763 IDH3B NDUFS2 RPL36 ARID2 EMP3 DUSP14 LAT CCDC59 FECH INTS2 ACVRL1 ENTREP3 C1orf116 NOLC1 HSPB6 C2CD4B MEFV AHNAK MLF1 YBX2 NUP188 ESR2 GATAD2B RREB1 ZDHHC7 CCDC152 TFF1 SCNM1 RPN1 S100A2 TMEM209 POLR2D ECE1 PXMP2 CDH3 RTKN PDE4C PKMYT1 SCD CHST15 MEF2D FEN1 DYNC1I1 GABPB1 ZMIZ2 SOD1 NLRP1 STK17B GPR3 ZNF280B CD37 BLM ETAA1 C22orf15 RAD18 NOL7 PARL USP4 MCM4 SHMT1 TRIM61 CSGALNACT1 PES1 PCMTD1 MAGOH OSM BLCAP RACGAP1 SYNGR3 PAK2 LRP3 ARAP1 L3MBTL4 SCAMP3 NPM3 COL11A1 ETV4 RAVER1 UMPS MYO3A DCLRE1A KLHL23 KIF1A ADARB1 DOK3 DEDD SPMIP5 TAF4B GMPS PLEKHF1 RGS2 EFCAB10 CD79B NDUFA13 FOXN2 PPP1R9B CABYR RBM28 FZD9 PSMB4 WDR5 GSTA4 LYSMD1 OSBPL7 TEAD4 PAIP1 AURKB TET1 ABCB9 KPNA1 MYO1G HLTF DHRS11 DCTN2 RFTN2 MRPS35 FGF12 S1PR4 LNP1 KSR2 PARP15 SLC34A2 RETNLB R3HDM1 FSD1 POLQ LRP12 FKBP4 CRB3 CELSR1 CHST14 SANBR VDR CHD9 TRIM25 RND2 LHFPL2 ACAP1 PCBP1 POP7 C1orf87 ELOVL2 DNASE2 SIN3A NAA35 POMC SOCS5 CTSB PCDH17 COQ3 GGCT FLAD1 ZNF2 KRR1 STAMBP FUT1 ZNF540 ANP32B IMMT SP100 TEK DYNC2I2 FANCG DOCK1 PSME3 WDR53 MTMR7 CXCL6 SNAP47 DNAJC15 CCT4 HNRNPM ZBTB8B ABCE1 PPP1R12C CHAC1 ANGPTL2 TBC1D8 IL22RA1 CCDC150 RCSD1 GPSM3 SHANK2 CDK4 TBK1 ADNP2 ALPL PRKAA2 USP28 SDHC ITPR1 C16orf54 RNF220 CMKLR2 CSF2 WDFY4 RFTN1 KRTCAP3 EIF5A2 MRPL48 CDC25C COX10 FAM3D RUNX1 ACLY PDPN ANKRD11 MRPL33 CENPN CSDC2 CISD3 NCF4 NCAPG CPNE5 S100B ZNF528 SS18L2 PRAM1 DNAH14 SLC25A39 NRF1 UNK LRRC59 ARHGAP30 ENHO FANCA UNC119 PM20D1 KIFC3 PTPRE ZNF639 ATRNL1 CD59 EIF5A GTPBP10 NUF2 PPP1R3C COCH SH2D3C RAC2 EPHX4 SMO RPP21 FIGNL1 C2orf68 GPI HSPB8 UBE2C CCDC85A ERAL1 GDF9 RAC3 RAB6B STOX1 ITPRIPL2 ZNF608 FIGNL2 RNF144A DGUOK TXNIP SARNP VWDE CAMKK1 INO80C NKIRAS2 KHK FAM124B PTGER3 MRPL4 ZNF280A LY96 RNF114 ZDBF2 FOXRED2 GPRC5A MAK16 TPMT HLA-DMA TXNL1 FBXO5 TTLL4 MFAP4 USP18 HCN3 CDC25A TPRKB RPA1 YWHAQ MYO15B COL21A1 DHCR7 PAX6 GCNT3 SLC38A4 MBTD1 GPR63 PCDHB16 EDC3 PSMD11 USP21 SYNPO CPLX2 ZBTB5 NUDT1 PLVAP BCL6B DIO2 GYG1 FBXO30 MYBL2 NCCRP1 LEPR NFU1 PAIP2B EPHA6 TACC2 ALDH18A1 ELOVL4 PIGX TEAD2 RHBDD1 CMTM2 FBXO21 SYT1 ANKK1 MAPRE1 PELI3 DEGS1 CALM1 PLXNB2 FAM110A MTIF2 KDM1A GJC1 UQCRFS1 MRAP2 YAF2 POLA2 HOXA5 CHCHD6 AHCTF1 DNALI1 CLCN2 RGS4 GNA13 TEKT3 MMRN2 ZNF181 PSMD9 RASGRF1 UFSP1 PATZ1 PTPDC1 C17orf58 C2orf15 GTPBP8 NCEH1 RHPN2 SORBS2 POP5 ADRA2A SGMS1 RMND1 GHITM AP1S1 SLC39A10 TRAF4 CABLES2 GMCL1 SIRT5 PRKRA PLCB2 EXD3 EXTL3 PPP1R16B FZD7 PLEKHG6 MTRFR SF3B3 GGH PEX19 NCAPD2 SLC9A2 LTBP2 SRCIN1 ARNT2 ADAM11 EREG ASRGL1 UTP23 HS3ST1 MELK ACACA SCN9A ZNF518B FER BRCA1 ZNF652 NRIP3 ARHGEF4 ISG20L2 IL23A ZNF491 PTRH2 CENPA KCNE1 ZNF77 LSG1 KCNN4 SPSB4 TNFRSF11A CPT1A SPARC ELOVL5 RBMS2 NR4A3 RPS5 PTPRR EDNRA RAPGEF3 WDR3 EIF4A2 CWC22 FLVCR1 THBS2 FER1L6 RPL39L ELOVL7 AHCYL2 TTF1 ACTR1B DAG1 SIAH2 EMID1 DNMT1 NLRC3 ADCY3 CAMKK2 PLEKHN1 HS6ST3 TRIL DLX4 HDGF GDNF ACOX2 CNNM3 YEATS4 PSMC4 B3GNT6 FRMPD1 CD68 HES6 DCAF17 PADI4 CRISPLD2 IRAK4 PIGM RPL24 NRBP2 ESR1 TM4SF1 DHX36 ELK3 ME1 SLC38A2 RAD23A CALD1 FAF1 CHAF1B IQCH BEND3 USH1C NCKAP5L USP1 SFMBT2 ARHGEF10L E2F2 CHL1 ALG3 ABHD10 PHB2 MYO19 HOXB7 KIF3C DDX55 ARTN SPR NIN TOP2A KCNN1 SOX7 MNX1 LRP1B SSR3 PPP1R15B PLEKHG5 CBS NENF PFDN2 OPA1 CSF3R TMEM203 ESCO2 RGS22 PAPOLG STIL FAM169A STAG1 PRKCZ ALOX15B POLR3C AQP1 ZNF830 CCDC68 NDST1 TTC27 SLC6A9 GSTA3 GTPBP3 WDSUB1 NETO1 DPYSL5 KCNA5 IGSF9 FOXD3 ARMC3 CIB2 PRAME PIPOX ZIC1 LRP6 ARHGEF1 SHMT2 SERPINE1 S100A3 SPC25 PARP1 SLBP SETDB1 MEST B4GALNT4 TIMCC SLC39A3 DVL3 TMEM201 APTX VAX2 DDX52 TNFSF14 SIPA1 CYTIP TMPRSS2 USP13 HEATR1 SCG3 PSD4 SENP5 METTL5 SSBP1 ADM2 LIG1 ZFR SMYD5 MAP1B SLC26A4 ALDOC STMN1 TUBGCP5 MAP1S BUD31 ITPRIP TPPP3 GRB14 LCLAT1 CDK2AP1 SNRPE PRR11 MAP4K3 SLC27A5 AIFM2 FANCE MKRN2 TIMM17A IL1RN SH3BP2 HTRA2 MXRA8 MSI1 EZH2 SRPRB ACOT2 LINGO1 PRR19 USP30 CPA3 ARMC10 B4GALT4 HAL SSH1 DTHD1 XAF1 CYB5R2 RABEPK JMJD4 MVK MDH1 CLDN18 TRAF3IP3 PODXL2 SLC30A10 PRICKLE2 VWA1 NAA15 RGS9BP PRDM8 HMSD SNAPIN WFDC1 RPF1 JPH2 ANKRD27 C1orf115 TBL1XR1 NEDD1 C2orf76 GFM1 MGAT4C HELLS KEAP1 FXR1 ZYX RNF13 OTX1 ADAMTS16 RAB3B TBCC SLC19A2 AKAP11 SFRP1 CFTR NCOR2 POLR1G IGF2BP1 PCOLCE2 HOXD13 GTF2A2 CD36 ATL3 MCOLN3 E2F8 PPM1D SPTBN5 AADAT IL4R ADAMTS15 LSM5 MDK RPL22L1 ADCY4 PCBP2 FN3K TRPV2 PRMT6 PYCR1 IGF2BP3 SHROOM1 HMGA1 GCNT2 CASS4 FERMT3 CDC5L GRM1 UGT8 CSRNP1 PTGFR CDK6 ANP32A DCK B4GALNT1 VPS72 MED12L NDUFC2 GRN PER1 PEAR1 MAP3K13 ZNF585B CORO1C SH3D19 FANCL ISY1 ZNF695 CC2D2A COMMD1 NUP133 EIF2AK1 P2RX1 PARD6A RPS7 COMMD2 SCGB3A1 SUCLG2 SEMA4D AKR1B1 ABHD1 DDX31 GLS2 ARHGDIB TDRD5 REEP1 C12orf43 SF3B4 DPM2 NME5 RLIG1 PSMD2 ZNF599 PSMB2 MRPL47 SSX2IP MN1 KRT18 DVL2 CCDC81 PSTPIP2 PSMB3 PFN2 PCDHGA2 ZP3 EIF2S2 DYNLT5 AIF1L DKKL1 SART3 HUNK SLC30A3 RASL10B PLAC9 NDUFA6 INSM1 PCP4L1 PPM1B ZC3H12A NEK6 TMEM177 DACH1 ACVR1 FAM8A1 AGAP2 TRIT1 DMRT3 NOTCH4 BIN2 ATPAF1 TOM1L1 FGF19 LARP4 IRF2BP1 MYLK4 KCNMB3 CDCA2 SERPINA5 BNIP3 UCK1 SYTL2 FANCC KIF18B PPM1G PDE1B IFT70A PIK3CG TBC1D10C MESP1 ZFYVE26 FAM20B PFDN6 KCTD3 TRIM22 CNTNAP2 KCNK12 ALDH3B1 SLC37A4 CDYL CDH6 LMO2 DENND3 KCNH8 UBAC1 S100A4 CPAP PIP5K1A PIK3IP1 MADD BLOC1S1 MEX3A MIF4GD ART5 PIK3CA EHMT2 NMNAT3 NNAT NRXN1 DHRS13 DNAJC14 KIAA1549 RCC2 ZBTB39 C1QL4 LIN54 MMRN1 TUBB SNRPG FOXP1 GNB1L HNRNPR PCDHGA4 TBP GRWD1 PSME4 PRDX1 IFI30 RFC3 IL18 DENND2D MDC1 UBA7 MLST8 ZBTB34 PCYT2 PANX2 MLX CD101 SPAG17 SHC3 CENPQ

Column: Table2.XLSX-Table_S4-TableS4_Functional_classification_of_DNA_methylation_regulated_MSI-related_genes_by_WGCNA
Caption: Click here for additional data file
Genes (1086): APTX TEX261 UCK1 ADARB1 DCAF17 PNPT1 ENHO NENF SNRPA1 MAGOH CHAF1B ZNF2 KEAP1 RRM2 POU2F2 KDM3A KLHL23 BNIP3 ASRGL1 ARHGDIB COQ3 CD101 SNRPD1 KCNMB3 RIF1 TMEM203 ADNP2 LARP4 MRPL33 DPEP2 HLTF ZDBF2 DPYSL5 DDX52 ANPEP ALDH3B1 TTC27 KCNN1 FBXO5 FBXO21 ODF2 MTRFR ACOX2 SHMT2 BOLA3 OSM FAM124B SLC39A10 CDC123 HNF1B MADD RNF114 MCRS1 ZDHHC7 NIPSNAP1 TCF21 CISD3 PSMB2 PSMB4 DTNB LARP6 GPR3 GPR68 CHST15 EMP3 LRRC59 AHCTF1 SIRT5 ETNK2 CLCN2 CDC25A SP100 DEF6 PTPDC1 PRAM1 PAG1 AHDC1 CS RUNX1 ASPNAT SCGB3A1 POLD3 CXXC5 MMRN2 DENND3 DYNC2I2 IFI30 NUP188 MEX3A NME5 HMGCS1 C22orf15 OGFOD1 FSD1 SLPI ZNF366 PM20D1 COX7A2L ZNF74 POMC GNA13 DDX31 EDNRA ARNT2 S100A9 LIN9 IRF2BP1 SART3 TXNIP SYT1 PMS1 CASP10 KPNA2 VAX2 CYP4F3 GPRC5A SIN3A ABCB9 INTS2 NFU1 EIF5A DCBLD1 CEP55 EIF4B LYSMD1 DPM2 TBCC LSG1 CCDC150 KIF3C TMEM177 TIMM17A MARS2 DCLRE1A CCDC59 DAG1 MFN1 SRPRB RPL39L ABHD10 CDK2AP1 NRXN1 TPRKB MIF4GD GRWD1 MTMR7 RPH3AL SOCS5 PLK1 PRDM8 OSBPL7 TIPIN DLX4 MRPL4 ESR1 SPAG17 KHK ALDH18A1 RNPS1 LHFPL2 ARHGAP30 ABCF1 GAS2L3 LRFN5 IGSF9 SFRP2 RSL1D1 CASC3 SH3GL2 PEAR1 ADM2 CLEC3B HCLS1 YAF2 SLC25A13 PRKRA CCDC68 FOXN2 LIG1 UBXN7 ING4 LEPR CCDC136 MLST8 PSME4 SPARC GPSM3 SLC5A6 PLD6 MYO15B PATZ1 COX10 PRKAA2 SORBS1 NDUFS2 KIF24 ZNF599 SEMA6D FRMPD1 DHX36 USP5 ART5 STAMBP LTF RNF144A B4GALNT4 IL4R VIPR1 DVL3 MYBL2 GATAD2B SLC39A3 AIFM2 SLC16A13 UBE2C ZC3H12D HOXB7 FAM20B SAAL1 PAIP2B ICAM1 POLR1G PIK3CA DENND2D CC2D2A USP21 ZNF695 DYNLT5 PRDX1 SH2D3C C1orf115 HNRNPR ADRA2A LYL1 SNRPB2 TMPRSS2 POLR3C RBM28 ACAP1 CPA3 CD4 ELOVL2 PPP1R9B P2RY14 SHC3 SLC17A9 BLOC1S1 PXN ETAA1 MYO19 PACS1 TOR3A CHD9 PIK3IP1 RPL6 NCEH1 SCN9A FHIT NUP133 LY96 MTHFD2 SSR3 RHOJ MLF1 OTX1 MYO9B DKKL1 SELPLG ZBTB5 VPS72 FMN1 TBP LIN54 E2F8 RBM38 TUBGCP5 KRTCAP3 MAD2L2 ETV4 HMGN4 COX16 RPA1 LRP12 TTLL4 SLC25A39 DNAJC19 PIGO PIPOX CABLES2 ZNF530 ANKRD11 MSH6 TEP1 GNG4 RAC3 PDCL TRIM25 SOD1 GSTA4 POP7 OSBPL3 PCBP2 ACAT2 TBCB KIF18B GLO1 CCDC85A RAD23A NOTCH4 PARP1 MRPL16 SAE1 CHCHD6 TM4SF1 KRR1 ELOVL5 CDCA2 TUBB PIGX ACVRL1 PAX6 UTP23 ZC3H12A TNS1 TSEN2 NCF4 UNC119 SNAPC5 FOXD3 MVK ZNF507 TNFRSF11A SOX12 FADS1 TNFRSF10D NDUFC2 DVL2 WDSUB1 ELOVL7 MYL6B FKBP4 FER GTPBP8 NIPA2 KCNK12 ZCCHC7 MAP1S RPIA GCNT2 C17orf58 SRXN1 HOXA5 COL16A1 DDN NAA15 POLR1H CWC22 TBC1D10C SLC19A2 PLXNB2 ZYX UBA7 ZNF608 ARAP1 MDC1 ITPRIPL2 FN3K HEATR1 SOX5 KIF1A MSI1 ALDOC SIAH2 FANCL TBK1 PIGM RAPGEF3 MYEF2 USP4 HDGF TOM1L1 S100A2 SF3B4 CEBPG PTRH2 SYNGR3 LNP1 KCTD3 GYG1 FIBIN NDUFA13 NIN TNFSF14 IQCC GCLC GJC1 PEX5 DCAF7 B3GNT6 PDE1B SNRNP200 USP30 COQ10A OPA1 HIVEP3 SCARF1 ZBTB7A REEP1 PAQR3 NOLC1 PCBP1 CD37 TEK RPS6KC1 DHX9 SGIP1 ADAM11 SURF2 COMMD2 CD68 HLA-DMA RNF157 S1PR4 ITPRIP MEFV RFC3 TOP2A USH1C HES6 UBAC1 ITPR1 SLC8A2 RAVER1 DNMT1 CBS PLEKHG5 ATPAF1 ISY1 C2orf15 ADAMTS16 ARMC3 GTF2A2 MRAP2 PPFIBP1 C6orf52 FGR ALG6 PARD6A RAB6B NETO1 SAC3D1 SLC38A2 RCSD1 NGLY1 IFITM2 ACLY ZNF518B SETMAR PHC3 NFAT5 SMO FUT1 IRAK4 KIAA1549 TRPV2 TSEN54 CRY1 GMCL1 HSPB8 ATXN1 LMX1B PCDH17 FBXO30 ARHGEF10L DIABLO NAA35 SBK1 ARID2 FXR1 CCDC81 FOXP1 MMP2 RASGRP4 PCDHB4 COCH HMGA1 DYNC2LI1 PPHLN1 XAF1 EDC3 SMYD5 BCL6B CORO1C AFAP1 TRIM22 PTGS1 LRP1B AKR1B1 MNX1 SCNM1 ADCY3 WNK2 GPRIN1 MKRN2 SRRT NDST1 NUP43 PTK2B MRPL48 CHST14 HOXB9 PSTK REM2 RALGPS1 PCYT2 KPNA1 TSPAN33 TACSTD2 ZFYVE26 LARP1B ADD1 FAM8A1 MRPL24 AP1S1 EPHA5 C16orf54 CDK4 DHRS11 AURKB PPM1E C12orf43 FLAD1 HNRNPM CENPQ MYCN CDYL HELLS MICAL2 SUCLG2 WDFY4 BRCA1 SANBR TACC2 GTPBP10 FAF1 IGF2BP3 MAP3K13 FEN1 CLDN18 ZNF181 ANP32A DNMT3B SLC6A9 TEKT3 FGF12 GABPB1 SSBP1 POLQ PREPL MRPS35 NR4A3 MAK16 RNF43 SLC34A2 ZFR SHMT1 SNAPIN CASP8AP2 SARNP HS3ST1 TIE1 ZMIZ2 WDR5 TPPP3 PDLIM2 ACTR1B NT5DC2 TSTD1 SEC31B PLEKHG6 CENPA PEX19 RPS7 RPL35A RASSF1 MN1 SNAP47 ME3 RBMS2 FBXL20 NDUFB4 NDUFA6 METTL5 L3MBTL4 CDH3 ANKRD27 PTGER3 THBS2 VPS33A ATAD5 AHCY MED12L PARVG SNRPN NLRP1 TBL1XR1 MAPRE1 FOXRED2 NRM PAWR EHMT2 TFEB PLEKHG4 CAMKK1 KSR2 PARP15 PIK3CG ABCE1 FBLIM1 LMOD1 WFDC1 VDR ST3GAL3 SMARCE1 DCK CSGALNACT1 INSM1 IL23A PPM1B ARMC10 NSUN3 P2RX1 CABYR FANCA NMNAT3 NOL7 ALOX15B NKIRAS2 CTNNAL1 RARA HIVEP2 BLM SIPA1 CCDC43 SATB1 C2orf76 EIF2AK1 CHAC1 PFN2 DCTN2 TMEM9 EDNRB RMND1 EZH2 JMJD4 DEDD CDC25C CD79B GFM1 TPCN1 AHCYL2 HCN3 VPS37D MYO3A TMEM209 RACGAP1 C1D CD59 PKMYT1 GDF9 PSMD2 PSD4 TEAD4 LMO2 ZNF77 AGAP2 MESP1 ANGPTL2 NRF1 ADCY4 CYB5R2 LCLAT1 LRP3 CALD1 RPL36 PSMB3 NME2 TMEM201 SGTA ZBTB34 PTMS WDR81 SORBS2 ISG20L2 IFFO1 NLRC3 FANCC SHROOM1 GTPBP3 ANP32B PPP1R16B SEMA4D USP1 ANTXR2 SLCO3A1 IDH3B SPC25 AFG3L2 CEP70 SSX2IP UBAP2L CPNE5 KCNN4 SNRPG ZNF528 NUDT1 NCAPG GPR75 BSPRY DNAH14 POLR2D R3HDM1 DOK3 PAK2 PER1 PELI3 ME1 ITGAX RLIG1 STIL SLC37A4 NOD1 EIF4A2 SFXN1 RGS22 SETDB1 PTPRE SNRPE ENTREP3 BID DHRS13 F2RL3 MDH1 ALG3 MTIF2 MYL9 RHOT1 PYCR1 ECT2 ACOT2 ADISSP ZFP64 CCDC88B LTBP2 GPI SLC33A1 SYNPO CPT1A TPI1 TMEM98 PSMD11 PAPOLG C2CD4B C15orf61 ARHGEF4 RCC2 MAP1B SRBD1 STEAP4 KCNE1 PLCB2 AQP1 AADAT CYB5R3 PDE4C MYO1G EIF2AK2 TET1 GRPEL2 FAM78A ZNF491 SH3BP2 STAG1 C21orf91 DNMT3A TBCCD1 YEATS4 EIF5A2 ERAL1 MEF2D NPM3 ATRNL1 HPCA CNNM3 KANK2 C1QL4 AMPD3 TXNRD1 PANX2 CIB2 HS6ST3 RAB27A GNA14 EXO1 KCNJ11 TMEM179 PIP5K1A C2orf68 NEK2 RPL22L1 GGCT MBTD1 S100B SENP5 FANCG FAM169A NUF2 TAF4B RNF13 RHBDL3 PDPN CASS4 ETV5 PSMG4 SDHC GLS2 DUSP14 PPP1R12C NPPC SLC19A1 UGT8 LAT MKS1 PSME3 SSH1 CYTIP KLHL6 IMMT FECH ENG FANCE MRI1 BLCAP USP28 HSPB6 ZNF763 FERMT3 BEND3 CCNB1 ACTL6A GMPR YWHAQ RAB3B KCNH8 SCAMP3 KDM1A RNF220 PXMP2 GRN CNTNAP2 TBC1D15 CSPG4 NHLRC4 SLC25A11 PHLPP1 EPCAM DMRT2 MMRN1 CSDC2 SLBP MRPL47 ATF1 LRP6 SERPINE1 ALPL UFSP1 IGF2BP1 COL11A1 KCNA5 TIMCC PAIP1 DDX55 KIFC3 HOXC11 GLIS3 SPR AHNAK NCAPD2 NDUFA8 DCAKD ZBTB39 UMPS TXNL4A HSPA14 GMPS PPIH RASGRF1 FAM20A HOXD13 DIO2 ELK3 TTC8 PODXL2 RREB1 ARHGAP25 ENPEP RND2 ABHD1 KIF15 MVP WDR3 RPF1 ARTN E2F2 TDRD5 EFCAB6 DNAJC14 SCG3 SPNS3 RAC2 TEAD2 PFDN2 CPAP RFTN1 ACSL5 SLC25A3 ARHGEF1 CSRNP1 ZNF639 SRC DOCK1 SLC25A19 POPDC1 S100A4 MXRA8 MGAT4C CCT4 PES1 ZNF200 MAP4K3 RPN1 JPH2 GGH ANXA6 OVOL2 FBXO11 RPP21 PFDN6 FAM131A PPM1D HTRA2 SFMBT2 SERPINA5 GLI3 WDR53 CRISPLD2 SPC24 RTKN NCKAP5L ADCK2 NCOR2 PRPF3 RPL24 SRCIN1 MAGEF1 TXNL1 MLX NEK6 RABEPK USP13 SERPINA1 RPAP3 HUNK PRMT6 DACH1 NDUFA7 INPP4A OLFM1 RPA2 SS18L2 TBC1D8 BANK1 FIGNL1 ZNF830 FGFR4 MELK DHX40 CD36 ACACA PHB2 STMN1 TNS3 MAPKAP1 LINGO1 ZNF365 DTHD1 BCDIN3D MRPL11 LSM5 ZNF280B GHITM EFCAB10 CA3 DMRT3 MOGS GTF3C5 TUB CDC5L AIF1L PPM1G PLAC9 IMPACT BIN2 FLVCR1 MSTO1 UNK C6orf136 RAD18 EME1 TTF1 REPIN1 POLA2 ZNF540 PSMD6 RNF182 IFT70A RGS9BP VNN2 SPSB4 AKAP11 DNASE2 WIPF1 MCM4 DGUOK CENPN CAMKK2 CSF3R PRICKLE2 POP5 GPR63 MANSC1 PRR11 STK38L EIF2B3 ADCY10 TRAF4 SF3B3 SH3D19 AMIGO2 TUBA1B KLRG2 GMNN TPMT STK17B PARL MRPS26 SACK1D PRAME FGD4 EXD3 CMTM2 ZNF652 ZIC1 B4GALT4 C1orf87 GOSR1 AQP11 B4GALNT1 EIF2S2 TRAF3IP3 SNF8 ZNF154 ST6GAL1 USP18 C1orf116 PLVAP MCOLN3 FZD7 STOX1 RNASEH2A RIPK3 ZC3H7A ESCO2 PPP1R15B CDK20 MFAP4
